Source: Rummagene, which extracts columns of genes from supplementary tables. Genes are given as human symbols even where the study used another organism, and not in the table's order.

Genes (6): C3, C6, RLN2, C5, C2, C4A
Column: v319.xml-TABLE_1-Patient

Paper: PMC10543483
